Gene lists read by software from the paper's tables and supplementary files (Rummagene). Names were converted to human gene symbols, whatever the organism studied; row order is not kept.

Genes (8): CD68, HADH, IL6, MAP1LC3B, PECAM1, PINK1, PPARA, TJP1
Column: mmc1.docx-4-Supplemental_Table_5_The_antibodies_used_in_the_study

Paper: PMC13528227
